Paper: PMC12771567 (part 1 of 2)
Gene lists read by software from the paper's tables and supplementary files (Rummagene). Names were converted to human gene symbols, whatever the organism studied; row order is not kept.

Column: pnas.2425774122.sd02.xlsx-Sheet_1_-_ADSL_Y466azF_UV-_rep-Unnamed_20; pnas.2425774122.sd02.xlsx-Sheet_1_-_ADSL_Y466azF_UV-_rep-Unnamed_20
Genes (871): AAMDC, ABCE1, ABCF1, ABT1, ACACA, ACACB, ACAT1, ACLY, ACOT8, ACP1, ACTB, ADGRF4, ADRM1, ADSL, ADSS2, AIFM1, AIMP1, AIMP2, AIP, AK2, AKAP17A, AKAP8, AKAP8L, ALB, ALDH18A1, ALDOA, ALG1, ALYREF, AMMECR1, AMOT, ANKHD1, ANXA2, AP3B1, API5, APOBEC3C, ARF3, ARGLU1, ARHGEF39, ARHGEF40, ARID3A, ARL6IP4, ARRB2, ASNS, ASXL2, ATAD3A, ATP1A1, ATP1B3, ATP2A2, ATP5F1A, ATP5F1B, ATP5F1C, ATP5ME, ATP5MG, ATP5PO, ATP6V1H, AUP1, BBS12, BCAP31, BCAS2, BCLAF1, BOLA1, BRD2, BRD3, BRD9, BSG, BUB3, BUD13, BUD31, C1orf174, C1orf35, C8orf33, C8orf82, CACTIN, CACYBP, CAD, CALM1, CANX, CAPZA2, CBR1, CBS, CBX6, CCDC137, CCDC59, CCDC8, CCT2, CCT3, CCT4, CCT5, CCT6A, CCT7, CCT8, CDC42, CDC42EP1, CDC45, CDC5L, CDIPT, CDK1, CDK11A, CDK2, CDKN2A, CEP170, CEP78, CFAP20, CFAP97, CFL1, CGGBP1, CHCHD3, CHD1, CHERP, CHMP1A, CHTOP, CIAPIN1, CKAP4, CKB, CLASRP, CLINT1, CLK1, CLK3, CLTB, CLTC, CMAS, CMC1, CMC4, CMSS1, CMTM3, CNN2, CNN3, CNTN5, COA5, COA6, COIL, COPA, COPG1, COPZ1, COX20, COX5A, COX5B, COX6B1, COXFA4, CPNE3, CRABP2, CRKL, CS, CSE1L, CSK, CSN1S1, CSN2, CSN3, CSRP2, CTPS1, CTSA, CTTN, CUL4B, CWC15, CWC22, CWC25, CWF19L2, DARS1, DAZAP1, DBF4, DCD, DCUN1D5, DDX1, DDX17, DDX3X, DDX41, DDX46, DDX47, DDX5, DDX52, DDX56, DECR2, DEK, DHCR24, DHCR7, DHRS7B, DHX35, DHX36, DHX9, DKC1, DLD, DNAH17, DNAJA1, DNAJA2, DNAJA3, DNAJB6, DNAJC10, DNAJC7, DNAJC8, DNAJC9, DOCK10, DPM1, DRG1, DSP, DSTN, DTWD2, DUSP11, DUT, DYNC1H1, DYNLL1, DYNLRB2, ECI2, EEF1A1, EEF1B2, EEF1D, EEF1E1, EEF1G, EEF2, EFCAB6, EIF1AX, EIF3A, EIF3B, EIF3CL, EIF3F, EIF4A1, EIF4A3, EIF4E, EIF4EBP1, EIF5B, ELOC, ELOVL5, EMD, ENO1, ENTREP1, ENY2, EPB41L4B, EPRS1, ERAL1, ERCC6, ERH, ERLIN2, ERO1A, ERP29, ESF1, ESYT1, EWSR1, FAF2, FAHD1, FAM120B, FAM133B, FAM168B, FAM32A, FANCI, FAR1, FARSA, FARSB, FASN, FASTKD1, FASTKD5, FAU, FBL, FEN1, FHL2, FIBP, FKBP2, FKBP3, FKBP4, FLNA, FLYWCH2, FNBP1L, FRA10AC1, FRG1, FTSJ3, FUBP3, FUS, FXR1, G6PD, GAPDH, GAPDHS, GAR1, GART, GBP6, GCLM, GCN1, GLB1, GLUD1, GMPR2, GMPS, GNAS, GNB1L, GNL3, GPALPP1, GPATCH1, GPATCH4, GRB2, GTF2F1, GTF2F2, GTF2I, GTSF1, H1-0, H1-10, H1-3, H2AC20, H2BC18, HADHA, HAPLN3, HAT1, HAX1, HCFC1, HDGF, HDGFL2, HEY2, HLA-B, HLA-C, HMCES, HMGA2, HMGB1, HMGB2, HMGB3, HNRNPA1, HNRNPA2B1, HNRNPA3, HNRNPD, HNRNPF, HNRNPH1, HNRNPH2, HNRNPK, HNRNPM, HNRNPU, HNRNPUL1, HOXA5, HOXB6, HPRT1, HSD17B10, HSD17B12, HSP90AA1, HSP90AB1, HSPA1B, HSPA5, HSPA8, HSPB1, HSPD1, IARS1, IBA57, ICAM5, IDH3B, IFT74, IFT81, ILKAP, IMMT, IMPDH2, IQGAP1, IQSEC1, IQSEC2, IRF2BP2, IRS4, ISCU, ITIH3, JMJD6, JPT2, KARS1, KHDRBS1, KHSRP, KIF22, KLHDC4, KRT1, KRT10, KRT14, KRT2, KRT5, KRT9, KTN1, LAGE3, LARS1, LAS1L, LBR, LDHA, LDHB, LETM2, LMAN1, LMNB1, LRRC40, LRRC47, LRRC59, LSM14A, LTV1, LUC7L, LUC7L2, LUC7L3, MACROD1, MAGED1, MANF, MAP4, MAP7D1, MAP7D3, MARCKSL1, MARS1, MAT2A, MATR3, MAX, MCCC2, MCM7, MCMBP, MDK, MED12, MED19, METTL13, METTL15, MFAP1, MGARP, MIF, MPG, MRPL22, MRPL3, MRPL4, MRPL41, MRPL48, MRPL50, MRPS14, MRTO4, MSH3, MSH6, MSN, MSRB2, MSRB3, MT-CO2, MTCH1, MTHFD1, MTHFD1L, MYBBP1A, NACA, NAF1, NBDY, NCAPG2, NCAPH2, NDUFA11, NDUFA13, NDUFA5, NDUFA6, NDUFA8, NDUFS1, NDUFS3, NDUFS5, NDUFS7, NEMP1, NHP2, NIFK, NIPBL, NIPSNAP2, NKAP, NKAPD1, NKTR, NME1, NOL7, NOLC1, NOM1, NONO, NOP56, NOP58, NOSIP, NR1I3, NSA2, NSUN5, NT5DC2, NTHL1, NTPCR, NUBPL, NUCKS1, NUCLEOLIN, NUP188, NUP205, NUP93, NUSAP1, ORMDL1, OSGEP, P4HA1, PAICS, PALS2, PARK7, PARP1, PAXBP1, PC, PCBP1, PCBP2, PCMT1, PCMTD1, PCNA, PDAP1, PDCD5, PDCD6, PDK3, PEF1, PELO, PFAS, PFDN2, PGAM1, PGAM5, PGRMC1, PHB1, PHB2, PHF6, PHGDH, PHRF1, PIN4, PITX2, PKM, PKP2, PLG, PLK1, PLPBP, PLS3, PML, PNISR, PNN, POLDIP3, POLR1D, POLR1F, POLR2B, POLRMT, POM121C, PPIA, PPIB, PPIG, PPIL4, PPM1G, PPP5C, PPT1, PRC1, PRDX1, PRDX2, PRDX3, PRDX6, PRKAR1A, PRKDC, PRKG2, PRKRIP1, PRMT1, PROS1, PRP4K, PRPF19, PRPF3, PRPF38A, PRPF38B, PRPF40A, PRPF8, PSIP1, PSMA1, PSMB7, PSMC1, PSMC2, PSMC4, PSMC5, PSMC6, PSMD11, PSMD12, PSMD14, PSMD2, PSMD3, PSMD4, PSMD9, PSME3, PTBP1, PTGES3, PTPN11, PTPRD, PTRH1, PUF60, PUS1, RAB10, RAB11A, RAB7A, RABL6, RACK1, RADX, RAN, RANBP1, RARS1, RARS2, RAVER1, RBBP6, RBBP7, RBBP8, RBFOX2, RBM14, RBM17, RBM25, RBM39, RBM8A, RBMX2, RCC2, RCN1, RCN2, RECQL4, REPIN1, RFC3, RGS10, RHO, RIOK1, RNF220, RNMT, RNPS1, RP9, RPL10, RPL10A, RPL11, RPL12, RPL13, RPL14, RPL15, RPL17, RPL18, RPL18A, RPL19, RPL21, RPL22, RPL22L1, RPL23, RPL23A, RPL24, RPL26, RPL27, RPL27A, RPL28, RPL29, RPL3, RPL30, RPL31, RPL32, RPL34, RPL35, RPL36, RPL36A, RPL37A, RPL38, RPL39, RPL4, RPL6, RPL7, RPL7A, RPL7L1, RPL8, RPN1, RPN2, RPS10, RPS11, RPS12, RPS14, RPS15A, RPS16, RPS18, RPS19, RPS2, RPS20, RPS21, RPS23, RPS24, RPS25, RPS26, RPS27L, RPS28, RPS3, RPS3A, RPS4X, RPS5, RPS6, RPS8, RPS9, RPSA, RPUSD3, RSRC1, RSRC2, RTCA, RTCB, RTF1, RTRAF, RUVBL1, RUVBL2, SAP18, SAP30BP, SARNP, SBDS, SBK2, SCAMP3, SCD, SCO2, SCP2, SDHA, SEC16A, SEC61A1, SEC61B, SEC61G, SEPTIN7, SERBP1, SERF2, SERPINH1, SET, SF1, SF3B1, SF3B2, SF3B3, SF3B6, SFPQ, SFXN1, SFXN2, SFXN4, SHTN1, SLC16A1, SLC1A3, SLC1A5, SLC22A25, SLC25A1, SLC25A10, SLC25A11, SLC25A12, SLC25A13, SLC25A15, SLC25A19, SLC25A21, SLC25A22, SLC25A25, SLC25A3, SLC25A4, SLC25A5, SLC25A6, SLC2A1, SLC35F6, SLC39A7, SLC3A2, SLC7A11, SLC7A5, SLIT2, SMARCA4, SMC2, SMC4, SMNDC1, SNRNP27, SNRNP70, SNRPD3, SNRPF, SNU13, SNW1, SPNS1, SPTBN1, SPTLC1, SPTLC2, SREK1, SREK1IP1, SRP14, SRP9, SRRM1, SRRM2, SRRT, SRSF1, SRSF10, SRSF11, SRSF2, SRSF3, SRSF4, SRSF5, SRSF6, SRSF7, SRSF8, SSBP1, SSR1, SSR3, SSR4, SSRP1, STEEP1, STIP1, STK31, STMN1, STOML2, STT3A, SUB1, SUMO3, SUPT16H, SURF6, TAF15, TAF2, TAF6L, TAGLN2, TARDBP, TARS2, TCEA1, TCEAL4, TCEANC2, TCOF1, TCP1, TECR, TELO2, TFAM, TFIP11, THEM6, THOC1, THOC3, THRAP3, TIMM23, TIMM50, TIMMDC1, TLCD3A, TMA16, TMA7, TMED10, TMED2, TMED4, TMED7, TMED9, TMEM109, TMEM165, TMEM33, TMPO, TRA2A, TRA2B, TRABD, TRAF3IP2, TRAFD1, TRAP1, TRIM28, TRMT10A, TSC2, TUBA1A, TUBA1C, TUBA4A, TUBB, TUBB2A, TUBB2B, TUBB4A, TUBB4B, TUBB6, TXN, U2AF1, U2AF2, U2SURP, UBA1, UBAC2, UBAP2L, UBE2M, UBL5, UBR4, UBTF, UFM1, UPF3B, USP42, USP9X, UTP25, VCP, VDAC1, VDAC2, VIM, WARS1, WDR77, XIRP2, XPO1, XPOT, XRCC5, XRCC6, XRN2, YBX1, YBX3, YIPF5, YTHDF2, YWHAB, YWHAE, YWHAQ, YWHAZ, ZBTB25, ZC3HAV1L, ZC4H2, ZCCHC10, ZCCHC17, ZNF281, ZNF512, ZNF581, ZNF664, ZNF696, ZNF714, ZNF768, ZNF770, ZRANB2, ZSCAN26, ZSWIM2

Column: pnas.2425774122.sd02.xlsx-Sheet_2_-_ADSL_Y466azF_UV-_rep-Unnamed_20; pnas.2425774122.sd02.xlsx-Sheet_2_-_ADSL_Y466azF_UV-_rep-Unnamed_20
Genes (981): AASDHPPT, ABCF1, ABCF2, ABI3, ACACA, ACACB, ACBD5, ACO1, ACOT8, ACP1, ACTB, ACTG2, ADAR, ADRM1, ADSL, ADSS1, AGK, AHSA1, AIFM1, AIP, AK6, AKAP17A, AKAP8, AKAP8L, ALB, ALDH9A1, ALG1, ALYREF, AMACR, AMFR, AMMECR1, ANKHD1, ANKRD50, ANKS4B, ANTXR2, ANXA11, AP2A1, AP2B1, AP3B1, APIP, APOBEC3C, ARCN1, ARFGAP3, ARGLU1, ARHGAP1, ARHGDIA, ARIH2, ARL6IP4, ARPC1B, ARPC2, ARPC5, ARRB2, ASNS, ATAD3B, ATAD3C, ATOX1, ATP1A1, ATP1A2, ATP1B3, ATP2A2, ATP5F1A, ATP5F1B, ATP5F1C, ATP5MF, ATP5MG, ATP5MK, ATP6V1A, ATP6V1H, ATXN2L, AUP1, AURKA, AURKB, B3GAT3, BCLAF1, BOLA1, BRD2, BRD3, BRD9, BSG, BTBD8, BUB1B, BUB3, BUD13, BUD31, BYSL, C17orf113, C19orf53, C1orf174, C1orf35, C8orf33, CACTIN, CAD, CAND1, CAPN2, CAPNS1, CAPZA1, CAPZA2, CARHSP1, CBR1, CBX5, CCDC124, CCDC137, CCDC186, CCDC59, CCDC8, CCNB1, CCT2, CCT3, CCT4, CCT5, CCT6A, CCT7, CCT8, CDC123, CDC42, CDC42EP1, CDC5L, CDIPT, CDK1, CDK11A, CDK2, CERS2, CFL1, CHCHD3, CHD1, CHD4, CHERP, CHMP1A, CHTOP, CHURC1, CIAO1, CIAO2B, CIDEA, CKAP4, CLASP2, CLASRP, CLINT1, CLK1, CLK2, CLK3, CLPB, CLTA, CLTB, CLTC, CMC1, CMSS1, CMTM3, CNIH4, CNN3, COA5, COIL, COLGALT2, COMT, COPA, COPS4, COPS5, COPS8, COX20, COX4I1, COX5B, COX7A2, COXFA4, CPNE3, CPSF2, CRABP2, CRIPT, CRKL, CS, CSDE1, CSE1L, CSK, CSN1S1, CSNK1G3, CSRP2, CTBP2, CTH, CTNND1, CTPS1, CTSA, CTSB, CWC22, CWC25, CWF19L2, CYB5R3, CYC1, CYFIP1, DAGLA, DARS1, DAZAP1, DBNL, DCAF7, DDI2, DDX1, DDX17, DDX18, DDX21, DDX28, DDX3X, DDX41, DDX46, DDX47, DDX5, DDX52, DDX56, DEK, DHCR7, DHPS, DHX36, DHX9, DIRAS2, DNAH17, DNAH6, DNAJA1, DNAJA2, DNAJA3, DNAJB6, DNAJC10, DNAJC25, DNAJC7, DNAJC8, DNAJC9, DPM1, DRC11L, DRG1, DRG2, DSC2, DSP, DSTN, DUSP11, DUSP3, DUT, DYNC1LI1, DYNC2H1, DYNLL2, DYNLRB1, DYNLRB2, EDF1, EEF1A1, EEF1E1, EEF1G, EEF2, EFCAB6, EGLN1, EIF1, EIF1AX, EIF2S1, EIF3CL, EIF3D, EIF4A1, EIF4A3, EIF4E, EIF4G2, EIF5, EIF5AL1, EIF5B, ELAC2, ELAVL1, ELOVL5, EMD, EMG1, ENO1, ENTREP1, ENY2, EPRS1, ERCC2, ERH, ERLIN1, ERLIN2, ERP29, ESYT1, EWSR1, EXD2, EXOC2, EXOC4, EXOSC3, EXOSC9, FAF2, FAM110D, FAM133B, FAM32A, FANCI, FAR1, FARSA, FARSB, FASN, FASTKD1, FAU, FBF1, FBL, FEN1, FHL2, FHL3, FIBP, FKBP2, FKBP3, FKBP4, FLNA, FLYWCH2, FRA10AC1, FRG1, FTSJ3, FUBP3, FUS, FXR1, GAL3ST4, GAPDH, GAPDHS, GAR1, GART, GATA6, GCFC2, GCLM, GEMIN5, GEMIN6, GLB1, GLUD1, GMDS, GMPR2, GNAS, GNB1L, GNB4, GNL3L, GNPDA1, GPALPP1, GPAT4, GPATCH1, GPATCH4, GPHN, GRHPR, GRK1, GTF2F1, GTF2F2, GTF2I, H1-10, H1-3, H2AC20, H2AC25, H2AZ2, H2BC18, H2BC21, HADHB, HAPLN3, HAUS5, HAX1, HBS1L, HCFC1, HDAC1, HDGFL2, HDLBP, HEATR3, HIGD1A, HINT1, HKDC1, HLA-C, HMGA1, HMGA2, HMGB1, HMGB2, HMGN1, HMGN2, HNRNPA0, HNRNPA1, HNRNPA2B1, HNRNPA3, HNRNPAB, HNRNPD, HNRNPF, HNRNPH1, HNRNPK, HNRNPM, HNRNPR, HNRNPU, HOXA5, HOXB6, HOXB9, HPRT1, HSD17B12, HSP90AA1, HSP90AB1, HSPA1B, HSPA5, HSPA8, HSPB1, HSPBP1, HSPD1, IARS1, IBA57, ICAM5, ICMT, IDH3B, IDI1, IFT46, ILF2, ILK, IMMT, IMPA1, IMPDH2, IPO7, IPO9, IQSEC2, IRF2BP2, IRS4, ISCU, ITIH3, JMJD6, JPT2, KHDRBS1, KHSRP, KIF11, KIF4B, KIFC1, KIZ, KLHDC10, KLHDC4, KMT5B, KPNA2, KRT1, KRT10, KRT14, KRT2, KRT5, KRT9, KRTAP5-1, KTN1, LAGE3, LAMA2, LARS1, LAS1L, LBR, LDHA, LDHB, LMNB1, LRBA, LRRC40, LRRC47, LRRC59, LSM14A, LTV1, LUC7L, LUC7L2, LUC7L3, MAD2L1, MAGED1, MAGED2, MAIP1, MAP2K4, MAP3K1, MAP3K9, MAP4, MAP7D1, MAPRE1, MARCKS, MARCKSL1, MARS1, MAT2A, MATR3, MAX, MBOAT7, MCCC1, MCM3, MCMBP, MDK, MED19, METTL15, MFAP1, MLLT11, MMGT1, MMP15, MMS19, MNMIP1, MORC1, MPG, MRPL12, MRPL14, MRPL3, MRPL4, MRPL50, MRPS14, MRPS21, MRTO4, MSH2, MSH3, MSH6, MSRB3, MT-CO2, MTMR1, MTR, MTREX, MYBBP1A, MYBL2, MYL12B, MYL6, MYO6, NAA30, NAA40, NACA, NAE1, NAF1, NAMPT, NBDY, NCAPH, NDUFA11, NDUFA13, NDUFA5, NDUFA8, NDUFB4, NDUFS1, NDUFS3, NDUFS5, NDUFS7, NHP2, NIFK, NKAP, NKAPD1, NKTR, NLRP5, NOLC1, NOM1, NONO, NOP58, NR2F2, NRDE2, NSA2, NTHL1, NTPCR, NUCKS1, NUCLEOLIN, NUDT12, NUDT16L1, NUDT21, NUP107, NUP188, NUP205, NUP93, NUSAP1, OSTC, OXA1L, P4HA1, PAK3, PAPSS1, PARK7, PARL, PARP1, PAXBP1, PBK, PC, PCBP1, PCBP2, PCDHAC2, PCMT1, PCMTD2, PCNA, PDCD6, PDE1B, PDE3A, PDIA3, PDK3, PDLIM7, PEF1, PELO, PFDN1, PFDN2, PFKP, PFN1, PGAM5, PGM2L1, PGRMC1, PHB1, PHB2, PHF6, PHGDH, PHKA1, PHLDB1, PIEZO2, PKM, PKP2, PLD3, PLPBP, PML, PMS1, PNISR, PNN, POLDIP3, POLR1F, POLR2B, POLR2H, POLR2K, POLR2L, POLR3B, POLRMT, POM121C, PPFIBP2, PPIA, PPIB, PPID, PPIG, PPIL4, PPIP5K1, PPM1B, PPP1CA, PPT1, PRAME, PRDM1, PRDX1, PRDX5, PRDX6, PREB, PRIMPOL, PRKAG1, PRKDC, PRMT1, PRP4K, PRPF19, PRPF38A, PRPF38B, PRPF40A, PRPF8, PRPS2, PSIP1, PSMA3, PSMA4, PSMA5, PSMA6, PSMB3, PSMC2, PSMC3, PSMC4, PSMD1, PSMD11, PSMD12, PSMD14, PSMD3, PSMD4, PSMD7, PSMD9, PSPC1, PTBP1, PTGES3, PTPRD, PTRH1, PUF60, PUS1, PWP2, RAB10, RAB3GAP1, RACK1, RAF1, RAN, RANBP1, RAP1GDS1, RARS1, RARS2, RAVER1, RBBP6, RBBP7, RBFOX2, RBM14, RBM17, RBM25, RBM39, RBMX2, RCC2, RCN1, RCN2, RDX, RECQL4, REPIN1, RFC5, RFPL4AL1, RFX1, RHOT2, RIMOC1, RIOK1, RNF14, RNF220, RNPS1, RP9, RPA1, RPA3, RPL10L, RPL11, RPL13, RPL13A, RPL14, RPL15, RPL17, RPL18, RPL18A, RPL19, RPL21, RPL22, RPL22L1, RPL23, RPL23A, RPL24, RPL26, RPL27A, RPL28, RPL29, RPL3, RPL30, RPL31, RPL32, RPL34, RPL35, RPL35A, RPL36AL, RPL37A, RPL38, RPL39, RPL4, RPL5, RPL6, RPL7, RPL7A, RPL8, RPLP1, RPN1, RPN2, RPS10, RPS11, RPS12, RPS13, RPS15, RPS15A, RPS16, RPS18, RPS19BP1, RPS2, RPS20, RPS23, RPS24, RPS25, RPS26, RPS27, RPS28, RPS29, RPS3, RPS3A, RPS4X, RPS5, RPS6, RPS8, RPS9, RPSA, RPUSD3, RRM2, RRP12, RRP1B, RSL1D1, RSRC1, RSRC2, RTCB, RTF1, RTRAF, RUVBL1, RUVBL2, S100A11, SAMHD1, SBK2, SCAMP3, SCD, SCD5, SCFD1, SCLT1, SCO2, SDHA, SDHB, SEC22B, SEC24C, SEC31A, SEC61A1, SEPTIN14, SERBP1, SERPINH1, SET, SF1, SF3B2, SFPQ, SFSWAP, SFXN1, SFXN2, SFXN4, SGPP1, SH2B2, SH2D3C, SKIC2, SKP1, SLC16A1, SLC1A3, SLC1A5, SLC25A1, SLC25A10, SLC25A11, SLC25A12, SLC25A13, SLC25A19, SLC25A22, SLC25A3, SLC25A36, SLC25A4, SLC25A5, SLC25A6, SLC2A1, SLC7A5, SLIT2, SLK, SMC1A, SMC4, SMTN, SNRNP200, SNRNP27, SNRPB, SNRPD1, SNRPD2, SNRPD3, SNRPF, SNU13, SNX30, SPACA4, SPNS1, SPOUT1, SPTLC1, SREK1, SREK1IP1, SRM, SRP14, SRP9, SRPRA, SRRM1, SRRM2, SRSF1, SRSF10, SRSF11, SRSF2, SRSF3, SRSF4, SRSF5, SRSF6, SRSF7, SRSF8, SSR1, SSR3, SSR4, SSRP1, STEEP1, STMN1, STOML2, STT3A, STX17, SUB1, SUMO3, SUPT16H, SWAP70, SYNGAP1, TAF2, TAF8, TAGLN2, TALDO1, TARBP1, TARDBP, TBR1, TCOF1, TCP1, TECR, TELO2, TEX38, TFAM, TFIP11, THOC3, THRAP3, TIMM21, TIMM23, TIMM50, TIMMDC1, TMA16, TMA7, TMCO1, TMED10, TMED2, TMED4, TMED5, TMED7, TMED9, TMEM109, TMEM126A, TMEM165, TMEM33, TMPO, TOMM22, TOMM40, TPM4, TRAF3IP2, TRAP1, TRIM28, TRIM77, TRIP12, TRIP13, TRIP6, TRMT10A, TRMT112, TRMT2A, TTC27, TTC28, TTC3, TTC7B, TUBA1A, TUBA1C, TUBA4A, TUBB, TUBB2A, TUBB2B, TUBB4A, TUBB4B, TUBB6, TUBG1, TUBGCP2, TULP3, TXN, TYMS, U2AF1, U2AF2, U2SURP, UBA3, UBAC2, UBAP2L, UBE2O, UBL5, UBR4, UBTF, UBXN1, UCHL1, UCK2, UFM1, UGDH, UPF1, UPF3B, UQCRC2, UQCRH, USP1, USP24, USP42, USP43, USP5, VDAC1, VDAC2, VDAC3, VIM, VPS13D, VPS18, VPS4B, VSNL1, WDR44, WDR6, WRNIP1, XIRP2, XPO1, XPOT, XRN2, YBX1, YBX3, YME1L1, YRDC, YTHDC2, YTHDF2, YTHDF3, YWHAE, YWHAQ, YWHAZ, ZC3H18, ZC3HAV1L, ZC4H2, ZCCHC10, ZCCHC17, ZNF281, ZNF430, ZNF445, ZNF512, ZNF696, ZRANB2, ZSCAN26

Column: pnas.2425774122.sd02.xlsx-Sheet_3_-_ADSL_Y466azF_UV__rep-Unnamed_20; pnas.2425774122.sd02.xlsx-Sheet_3_-_ADSL_Y466azF_UV__rep-Unnamed_20
Genes (1239): AAR2, AARS1, AASDHPPT, ABCB9, ABCE1, ABCF1, ABI1, ACACA, ACAT1, ACAT2, ACLY, ACOT7, ACOT8, ACP1, ACTA1, ACTB, ACTL6A, ACTR1A, ACTR2, ACTR3, ADAR, ADRM1, ADSL, ADSS2, AGAP2, AGK, AHCY, AHCYL1, AHSA1, AIFM1, AIMP1, AIMP2, AIP, AK2, AKAP12, AKAP17A, AKAP8L, ALB, ALDH18A1, ALDH7A1, ALDOA, ALDOC, ALG1, ALYREF, AMER3, AMOT, ANKRD11, ANXA2, AP1B1, AP2A1, AP2B1, AP3B1, AP3D1, APOBEC3C, APRT, ARCN1, ARF3, ARF5, ARFGAP1, ARFGAP2, ARFGAP3, ARGLU1, ARHGAP1, ARHGDIA, ARHGEF2, ARID3A, ARIH1, ARL6IP4, ARMC6, ARPC1A, ARPC2, ARPC3, ARPC4, ARPC5, ARPIN, ARRB2, ASNS, ATAD3A, ATAD3B, ATG3, ATG4B, ATIC, ATOX1, ATP1A1, ATP2A2, ATP5F1A, ATP5F1B, ATP5F1C, ATP5IF1, ATP5ME, ATP5MF, ATP5PO, ATP6V1A, ATP6V1B2, ATP6V1H, ATXN10, BABAM1, BAG5, BCAP31, BCAS2, BCLAF1, BLVRA, BOLA1, BRAT1, BRD2, BRD3, BRD9, BSG, BTBD8, BUB3, BUD13, BUD31, BYSL, C19orf53, C1orf174, C1orf35, CACTIN, CACYBP, CAD, CALM1, CALU, CAND1, CAPN1, CAPN2, CAPZA1, CAPZA2, CAPZB, CARM1, CBR1, CBS, CCDC124, CCDC59, CCDC6, CCDC8, CCNB1, CCT2, CCT3, CCT4, CCT5, CCT6A, CCT7, CCT8, CDC37, CDC42, CDC42EP1, CDC45, CDC5L, CDIPT, CDK1, CDK2, CDK4, CDK5, CDKN2A, CDKN2C, CEP164, CEP170, CFAP73, CFL1, CFL2, CGGBP1, CHCHD3, CHD4, CHEK1, CHERP, CHMP1A, CHORDC1, CHTOP, CIAO1, CIAPIN1, CIP2A, CKAP2, CKAP4, CKAP5, CKB, CLASRP, CLIC1, CLK3, CLNS1A, CLTA, CLTB, CLTC, CMAS, CMC1, CMC4, CNBP, CNIH4, CNN3, CNOT4, COA5, COA6, COASY, COMMD1, COPA, COPB1, COPB2, COPG1, COPG2, COPS3, COPS4, COPZ1, COX20, COX5A, COXFA4, CPNE3, CRABP2, CRIPT, CRKL, CS, CSDE1, CSE1L, CSK, CSN1S1, CSN2, CSN3, CSNK1E, CSRP2, CTPS1, CTPS2, CTSB, CTSL, CTTN, CUL4B, CWC15, CWC22, CWC25, CWF19L2, CYB5R3, CYFIP1, CYRIA, DARS1, DARS2, DAZAP1, DBNL, DCAF7, DCHS1, DCTN1, DDX1, DDX17, DDX19B, DDX39A, DDX3X, DDX41, DDX46, DDX47, DDX5, DDX52, DDX56, DEK, DENND2D, DENR, DESI2, DFFA, DHCR24, DHCR7, DHRS7B, DHX15, DHX36, DHX9, DIRAS2, DIS3, DNAH17, DNAJA1, DNAJA2, DNAJA3, DNAJB1, DNAJB11, DNAJB6, DNAJC10, DNAJC7, DNAJC8, DNM1, DPF2, DPM1, DPP8, DPYSL2, DR1, DRG1, DSP, DSTN, DTWD2, DTYMK, DUSP11, DUT, DYNC1H1, DYNC1I2, DYNC1LI1, DYNLL1, DYNLRB2, ECHS1, ECPAS, EDF1, EEF1A1, EEF1B2, EEF1D, EEF1G, EEF2, EFTUD2, EHBP1, EHD1, EHD4, EIF1, EIF1AX, EIF2A, EIF2B1, EIF2B3, EIF2S1, EIF2S2, EIF2S3, EIF3A, EIF3B, EIF3CL, EIF3D, EIF3E, EIF3F, EIF3G, EIF3H, EIF3I, EIF3L, EIF3M, EIF4A1, EIF4A3, EIF4B, EIF4E, EIF4EBP1, EIF4G1, EIF4G2, EIF4H, EIF5, EIF5A, EIF5B, ELAC2, ELOC, EMD, EMILIN2, EML4, ENO1, ENO2, ENTREP1, ENY2, EPRS1, ERH, ERLIN1, ERO1A, ERP29, ESYT1, ESYT2, ETF1, EWSR1, EXOSC2, EXOSC3, EXOSC4, EXOSC6, EZR, FAF2, FAHD1, FAM133B, FAM32A, FAM50A, FANCI, FAR1, FARSA, FARSB, FASN, FASTKD1, FAU, FBL, FDPS, FEN1, FH, FHL1, FHL2, FKBP1A, FKBP2, FKBP3, FKBP4, FKBP5, FKBP8, FLNA, FLNB, FN3KRP, FRA10AC1, FRG1, FUBP1, FUBP3, FUS, FXR1, G3BP1, G6PD, GANAB, GAPDH, GAPDHS, GAR1, GART, GBA3, GCC1, GCLM, GCN1, GEMIN5, GFPT1, GLO1, GLUD1, GMDS, GMPPA, GMPS, GNAS, GNB1L, GNB4, GNG10, GNL3, GNPDA1, GOLGA6B, GPALPP1, GPATCH1, GPATCH4, GPN1, GRB2, GRHPR, GSPT1, GSTM3, GTF2F1, GTF2F2, GTF2I, GTF3C5, H1-0, H1-10, H1-3, H2AC20, H2AC25, H2BC18, H2BC21, HADHB, HAPLN3, HARS1, HAT1, HAX1, HCFC1, HDAC1, HDGF, HECTD1, HLTF, HMGA1, HMGA2, HMGB1, HMGB2, HMGB3, HMGN2, HNRNPA0, HNRNPA1, HNRNPA2B1, HNRNPA3, HNRNPD, HNRNPF, HNRNPH1, HNRNPH2, HNRNPK, HNRNPL, HNRNPM, HNRNPU, HNRNPUL1, HOXA5, HOXB9, HPRT1, HPS6, HSD17B10, HSD17B12, HSP90AA1, HSP90AB1, HSPA1B, HSPA2, HSPA4, HSPA4L, HSPA5, HSPA8, HSPB1, HSPBP1, HSPD1, HSPH1, IARS1, IBA57, ICAM5, ICMT, IDE, IDH1, IFT56, IGBP1, ILK, ILKAP, IMMT, IMPDH2, INPP5K, IPO4, IPO5, IPO7, IPO9, IQGAP1, IQSEC2, IRAK1, IRF2BP2, IRS1, IRS4, ISCU, ISOC1, ISYNA1, JMJD6, JPT2, KARS1, KATNA1, KHDRBS1, KHSRP, KIF22, KIF5B, KLHDC4, KMT5B, KPNA2, KPNB1, KRT1, KRT10, KRT14, KRT2, KRT5, KRT9, KTN1, LACTB, LARP4B, LARS1, LASP1, LBR, LCP1, LDHA, LDHB, LIMD1, LINGO4, LMAN1, LMNB1, LMTK3, LRRC40, LRRC47, LRRC59, LRRFIP1, LSM14A, LTV1, LUC7L, LUC7L2, LUC7L3, MAGED2, MAGI3, MAIP1, MANF, MAP2K2, MAP3K7, MAP4, MAP7D1, MAP7D2, MAP7D3, MARCKS, MARCKSL1, MARS1, MAT2A, MATR3, MAZ, MCCC1, MCCC2, MCM2, MCM3, MCM4, MCM5, MCM6, MCM7, MCMBP, MDH1, MDK, METAP1, METTL15, MFAP1, MID1, MIDEAS, MIF, MMS19, MPG, MPI, MRE11, MRPL12, MRPL14, MRPL22, MRPL23, MRPL3, MRPL4, MRPL41, MRPL46, MRPL50, MRPS14, MRPS34, MRTO4, MSH3, MSH6, MSLN, MSN, MSRB2, MSRB3, MT-CO2, MTHFD1, MTHFD2, MTPN, MVD, MYBBP1A, MYCBP, MYH10, MYH15, MYH9, MYL6, MYL9, MYO1B, NAA15, NAA50, NACA, NAE1, NAF1, NANS, NAP1L1, NAP1L4, NARS1, NASP, NBR1, NCAPD2, NCAPG, NCAPH, NCBP1, NCKAP1, NDUFA11, NDUFA13, NDUFA6, NDUFB11, NDUFS1, NDUFS5, NDUFS7, NDUFS8, NFS1, NHERF1, NHLRC2, NKAP, NKAPD1, NME4, NOLC1, NONO, NPM1, NR1I3, NR2F2, NRGN, NSA2, NSF, NSUN2, NSUN5, NTPCR, NUBP2, NUCKS1, NUCLEOLIN, NUDC, NUDCD2, NUDT10, NUDT16L1, NUDT21, NUDT5, NUP155, NUP93, NUSAP1, NXF1, OLA1, ORMDL1, OSGEP, OXA1L, P4HA1, PA2G4, PABPC1, PABPC4, PAICS, PAPSS1, PARK7, PARL, PARP1, PBK, PC, PCBP1, PCBP2, PCMT1, PCMTD2, PCNA, PDAP1, PDCD5, PDCD6, PDCD6IP, PDIA3, PDIA6, PDK3, PDLIM1, PDLIM3, PDLIM5, PDLIM7, PEF1, PELO, PFAS, PFDN1, PFDN2, PFDN4, PFDN5, PFDN6, PFKM, PFKP, PFN1, PFN2, PGAM1, PGAM5, PGD, PGM1, PGM3, PGP, PGRMC1, PHB1, PHB2, PHF6, PHGDH, PIEZO2, PIK3R6, PIN1, PIN4, PINX1, PKM, PKP2, PLCB3, PLCG1, PLD3, PLG, PLK1, PLPBP, PLS3, PMFBP1, PML, PMVK, PNISR, PNN, POLD1, POLDIP3, POLR1C, POLR1F, POLR2B, POLR2K, POLRMT, PPA1, PPAT, PPFIBP2, PPIB, PPID, PPIG, PPIL4, PPM1B, PPM1G, PPME1, PPP1R14B, PPP2CA, PPP2R1A, PPP2R2A, PPP5C, PPP6R3, PPT1, PRDX1, PRDX2, PRDX3, PRDX6, PRKAA1, PRKAR2A, PRKDC, PRMT1, PRMT3, PRP4K, PRPF19, PRPF38A, PRPF38B, PRPF40A, PRPS1L1, PRRC2C, PSAT1, PSIP1, PSMA1, PSMA2, PSMA3, PSMA4, PSMA5, PSMA6, PSMA7, PSMB2, PSMB5, PSMB6, PSMB7, PSMC1, PSMC2, PSMC3, PSMC4, PSMC5, PSMC6, PSMD1, PSMD11, PSMD12, PSMD14, PSMD2, PSMD3, PSMD4, PSMD7, PSMD8, PSMD9, PSME2, PSME3, PSPH, PTBP1, PTGES3, PTPN1, PTPN11, PTPRK, PTRH1, PUF60, PUS1, PXN, PYGB, PYGL, QKI, RAB10, RAB11A, RAB18, RAB1A, RAB1B, RAB2A, RAB3GAP1, RAB3GAP2, RAB5C, RAB7A, RAB8A, RABL3, RACK1, RADX, RAG1, RAN, RANBP1, RANGAP1, RARS1, RBBP6, RBBP7, RBFOX2, RBM14, RBM15, RBM17, RBM22, RBM25, RBM39, RBM8A, RBMX2, RBP3, RCC2, RCN1, RCN2, RDX, RECQL, RECQL4, REPIN1, RFC2, RFC3, RFC4, RGS10, RHOC, RIMOC1, RNF14, RNF20, RNF220, RNH1, RNMT, RNPS1, RO60, RP9, RPA1, RPA3, RPAP2, RPL10, RPL10A, RPL11, RPL12, RPL13, RPL13A, RPL14, RPL15, RPL17, RPL18, RPL18A, RPL19, RPL21, RPL22, RPL22L1, RPL23, RPL23A, RPL24, RPL26, RPL27, RPL27A, RPL28, RPL29, RPL3, RPL30, RPL31, RPL32, RPL34, RPL35, RPL35A, RPL36, RPL36A, RPL36AL, RPL37A, RPL38, RPL39, RPL4, RPL5, RPL6, RPL7, RPL7A, RPL8, RPLP0, RPLP1, RPLP2, RPN1, RPN2, RPRD1B, RPS10, RPS11, RPS12, RPS13, RPS14, RPS15, RPS15A, RPS16, RPS17, RPS18, RPS19, RPS2, RPS20, RPS21, RPS23, RPS24, RPS25, RPS26, RPS27, RPS27L, RPS28, RPS29, RPS3, RPS3A, RPS4X, RPS5, RPS6, RPS6KA3, RPS7, RPS8, RPS9, RPSA, RPUSD3, RRM1, RSRC1, RSRC2, RTCA, RTCB, RTF1, RTRAF, RUVBL1, RUVBL2, SAE1, SAMHD1, SAP18, SAP30BP, SAR1A, SARS1, SASH1, SBDS, SCAMP3, SCD, SCP2, SCUBE2, SCYGR4, SCYL1, SDHA, SEC61A1, SEC61B, SEPTIN2, SEPTIN7, SERBP1, SERPINH1, SET, SETD3, SF1, SF3B1, SF3B2, SF3B3, SF3B6, SFPQ, SFXN1, SFXN2, SFXN4, SGPP1, SGTA, SH2B2, SH3GL1, SKIC3, SKIC8, SKP1, SLC16A1, SLC1A3, SLC1A5, SLC25A1, SLC25A10, SLC25A11, SLC25A12, SLC25A13, SLC25A21, SLC25A22, SLC25A3, SLC25A4, SLC25A5, SLC25A6, SLC2A1, SLC39A7, SLC7A5, SLIT2, SLK, SMAP1, SMC1A, SMC2, SMC3, SMC4, SMNDC1, SND1, SNRNP200, SNRNP27, SNRNP70, SNRPB, SNRPD2, SNRPD3, SNRPF, SNRPG, SNU13, SNX1, SNX2, SNX30, SNX6, SPART, SPNS1, SPTLC1, SQSTM1, SREK1, SREK1IP1, SRI, SRM, SRP14, SRP72, SRP9, SRPRA, SRPRB, SRRM1, SRRM2, SRRT, SRSF1, SRSF11, SRSF12, SRSF2, SRSF3, SRSF5, SRSF6, SRSF7, SRSF8, SSB, SSBP1, SSR1, SSR4, SSRP1, ST13, STEEP1, STIP1, STK25, STK31, STMN1, STOML2, STRAP, STT3A, STUB1, STX17, SUB1, SUGT1, SUMO3, SUPT16H, SWAP70, SYNCRIP, TAF15, TAF2, TAGLN2, TALDO1, TARDBP, TARS1, TBC1D13, TBC1D15, TBC1D4, TBCA, TBCE, TBL2, TCEA2, TCOF1, TCP1, TECR, TELO2, TES, TFAM, TFAP2D, TFIP11, THOC3, THRAP3, THUMPD3, TIMM13, TIMM23, TIMM50, TIPRL, TLE3, TLN1, TMA16, TMA7, TMCO6, TMED10, TMED7, TMEM109, TMEM165, TMEM33, TMPO, TNPO1, TOMM34, TOMM70, TP53, TPI1, TPM3, TPT1, TRA2A, TRA2B, TRAF3IP2, TRAFD1, TRAP1, TRIM28, TRIP13, TRIP6, TRMT112, TRMT2A, TSLIG3B, TTC1, TTC21B, TTLL12, TUBA1A, TUBA1C, TUBA4A, TUBB, TUBB2A, TUBB2B, TUBB4A, TUBB4B, TUBB6, TUBG1, TUFM, TXN, TXNDC12, U2AF1, U2AF2, U2SURP, UBA1, UBA2, UBA6, UBAC2, UBAP2L, UBE2M, UBE2N, UBL5, UBR4, UBTF, UBXN1, UCHL1, UCK2, UFM1, UGDH, UMPS, UNC45A, UPF1, UPF3B, UQCRC2, UQCRH, USO1, USP15, USP24, USP42, USP47, USP9X, VARS1, VBP1, VCL, VCP, VDAC1, VDAC2, VIM, VPS33B, VPS35, VTA1, WARS1, WDR6, WRNIP1, XPO1, XPO5, XPOT, XRCC5, XRCC6, XRN2, YARS1, YBX1, YBX3, YEATS4, YIPF5, YTHDF2, YWHAB, YWHAE, YWHAH, YWHAQ, YWHAZ, ZBTB25, ZC3H11A, ZC3H15, ZC3HAV1, ZC4H2, ZCCHC10, ZCCHC17, ZNF207, ZNF512, ZNRD2, ZRANB2, ZSCAN26, ZYX
